Source: Rummagene, which extracts columns of genes from supplementary tables. Genes are given as human symbols even where the study used another organism, and not in the table's order.

Genes (1583): AASDH, AASDHPPT, ABCA2, ABCB4, ABCD1, ABHD2, ABHD5, ABL1, ABR, ACACA, ACAT1, ACD, ACHE, ACKR2, ACLY, ACOT11, ACOXL, ACP5, ACSL1, ACTN4, ACVR1B, ADARB1, ADCY7, ADCY8, ADCYAP1, ADCYAP1R1, ADGRG3, ADH6, ADIPOQ, ADIPOR1, ADORA2A, ADORA2B, ADRA1A, ADRA2A, AEBP1, AEN, AFG3L2, AGER, AGO2, AGO3, AGT, AGTR2, AGXT, AGXT2, AHCYL1, AICDA, AKAP6, AKIRIN1, AKR1C1, AKR1C2, AKT1, ALDH2, ALDH7A1, ALG9, ALKBH2, ALOX12, AMACR, AMER1, AMHR2, AMPD2, ANAPC10, ANGPT1, ANGPT4, ANGPTL3, ANK2, ANKRD1, ANKRD6, ANPEP, ANXA1, ANXA11, ANXA3, ANXA5, ANXA6, AP3B1, APBA2, APC, APEX1, APLN, APLNR, APOA1, APOA4, APOA5, APOBEC3H, APOE, APOL1, APPL1, AQP9, ARC, AREG, ARF1, ARFGEF1, ARG1, ARG2, ARHGAP35, ARHGAP6, ARHGEF15, ARHGEF2, ARHGEF5, ARL13B, ARL2, ARL2BP, ARL6, ARNT, ARPIN, ARRB1, ARSB, ASAP3, ASH1L, ASPH, ATF4, ATF6, ATG13, ATG5, ATG7, ATP13A2, ATP1A2, ATP1B2, ATP2A1, ATP2B4, ATP5F1C, ATP5MG, ATP5MGL, ATP6V1B1, ATP6V1E1, ATP6V1F, ATP6V1G3, ATRX, ATXN3, AVP, AVPR1A, B3GNT7, BAG3, BAG4, BAIAP2, BAK1, BARHL2, BATF, BAX, BAZ2A, BBS2, BCAS3, BCAT2, BCL2, BCL6, BEST2, BGLAP, BICD1, BICDL2, BIRC7, BLM, BLOC1S5, BMAL1, BMERB1, BMP2, BMP4, BMP7, BMP8A, BMPR1A, BOK, C12orf57, C1QTNF1, C1QTNF12, C1QTNF3, C3, CAB39, CABIN1, CACNA1E, CALM1, CALM2, CALM3, CAMK2D, CAMSAP3, CAP1, CAP2, CAPN1, CAPN3, CARD9, CARM1, CASC3, CASK, CASTOR2, CATSPER1, CATSPERD, CAV1, CAV3, CBFB, CBR4, CC2D2A, CCDC22, CCL15, CCL17, CCL19, CCL26, CCL3, CCL4, CCL8, CCM2L, CCNE1, CCNF, CCNI, CCR4, CCR7, CCR8, CCT3, CCT4, CCT5, CD274, CD28, CD2BP2, CD34, CD36, CD40, CD40LG, CD46, CD55, CD80, CD83, CD86, CD9, CDH20, CDHR3, CDHR4, CDKN1A, CDKN2C, CDT1, CDX2, CEACAM1, CEBPB, CEBPE, CEMIP2, CENPP, CENPU, CEP131, CEP72, CES1, CETP, CFHR2, CFL1, CHAC1, CHCHD10, CHCHD4, CHD8, CHEK1, CHEK2, CHGA, CHI3L1, CHIT1, CHKA, CHM, CHML, CHMP4B, CHP1, CHRNB2, CHRND, CHST14, CHSY3, CIB1, CIDEB, CKS2, CLASP2, CLCF1, CLCN4, CLIP1, CLN3, CLN5, CLP1, CNN3, CNOT1, CNOT11, CNOT12, CNOT3, CNPY3, CNR1, CNTD1, CNTN1, CNTNAP2, COASY, COL11A1, COL1A1, COL1A2, COL6A1, COL8A2, COMMD1, COMP, COPS7B, COPS8, COX7A1, COX7B, CPSF3, CPSF4L, CPT1B, CR2, CRACR2A, CREB3L1, CRH, CRHBP, CRHR1, CRK, CRKL, CRMP1, CSF1, CSF1R, CSF3, CSGALNACT2, CSHL1, CSN3, CSNK1A1, CSNK2A1, CST6, CTBP1, CTHRC1, CTNNA1, CTNNA3, CTNNB1, CTNNBIP1, CTNND2, CTRB1, CTSH, CTSS, CTSZ, CX3CL1, CXCL10, CXCL12, CXCL13, CXCL17, CXCL6, CXCR2, CYB5R2, CYFIP1, CYP11B1, CYP1A1, CYP1B1, CYP24A1, CYP4F8, CYP7B1, DAB1, DACT3, DAPK1, DAPK3, DAXX, DBI, DCANP1, DCN, DCTN2, DCTPP1, DDT, DDX1, DDX17, DDX21, DDX39B, DEFA3, DEFB114, DET1, DGKD, DHCR24, DHCR7, DHDH, DHODH, DHPS, DHX34, DHX36, DHX9, DKKL1, DLC1, DLD, DLG1, DLL4, DMBT1, DMC1, DMPK, DMTN, DNAAF4, DNAJC1, DNAJC24, DNASE1L2, DNASE2B, DNM2, DNM3, DNMT1, DOCK5, DPM3, DPP4, DRD2, DSP, DTNBP1, DTYMK, DUSP10, DUSP3, DUSP7, DUSP8, DVL2, DVL3, DYNC1LI2, DYNLRB1, DYRK2, DYSF, E2F1, ECM2, ECT2, EDA, EDAR, EDN1, EDN2, EDN3, EDNRB, EED, EFCAB7, EFL1, EFNB3, EGF, EGFLAM, EGFR, EGR1, EGR2, EGR3, EHHADH, EID2, EIF2AK4, EIF2S1, EIF4G2, ELFN2, ELOVL5, EME2, ENG, EP300, EPB41, EPB41L5, EPHA2, EPHA3, EPHA7, EPHA8, EPHB1, EPHX2, EPN2, EPO, EPS15L1, ERBB4, ERC1, ERCC3, EREG, ERLEC1, ERMAP, ERN1, ERP29, ESM1, ESPL1, ESRRB, ESRRG, EVI2B, EVI5L, EVX2, EXOC8, EXOSC2, EXOSC6, EZH2, F10, F11R, F2RL1, FAAH2, FABP3, FADD, FAF1, FAM107A, FAP, FASN, FASTK, FBN1, FBP1, FBXL17, FBXO21, FBXO22, FBXO31, FBXO43, FBXO5, FBXW8, FCER1G, FCGR1A, FCGR2B, FCN1, FCRL3, FER, FERMT1, FGF1, FGF10, FGF2, FGF20, FGF21, FGF6, FGF9, FGFR1, FGFRL1, FHOD3, FKBP1B, FKBP8, FLCN, FLNA, FLT3LG, FLVCR1, FMN2, FMR1, FNBP1L, FOLH1, FOLR2, FOS, FOXF2, FOXH1, FOXJ1, FOXM1, FOXN1, FOXO1, FOXO3, FOXP1, FOXP3, FOXS1, FPR2, FRZB, FSCN2, FSHB, FSTL4, FYN, FZD9, GAB2, GABRA5, GABRB3, GABRG1, GABRG3, GADD45G, GALNT9, GAPT, GAS6, GATA2, GATA3, GATA5, GATA6, GBA1, GBA2, GBE1, GBF1, GCDH, GCH1, GCLC, GDAP1, GDF3, GDI1, GDNF, GFAP, GFRAL, GGT5, GGTLC1, GH1, GHRH, GHRHR, GHSR, GIPR, GIT1, GJB3, GLE1, GLI1, GLI3, GLRA1, GMPR, GNA11, GNA12, GNA13, GNAI1, GNAO1, GNB3, GOLPH3, GPAM, GPC3, GPD1, GPI, GPLD1, GPNMB, GPR143, GPR21, GPX3, GREM1, GRIA4, GRIN3A, GRK2, GRM5, GRN, GSK3A, GSK3B, GSKIP, GSTM3, GSTP1, GTF2F2, GTF2I, H1-0, H1-10, H1-2, H1-5, H1-7, H2AX, H3C10, HABP4, HAMP, HAUS5, HAVCR2, HAX1, HBZ, HCAR2, HCFC1, HCRT, HDAC3, HDAC9, HDHD5, HEG1, HEPACAM, HES1, HES3, HEY1, HEYL, HGF, HIF1A, HLA-A, HLA-DPB1, HLA-DRB1, HLA-DRB3, HLA-F, HLX, HMBOX1, HMGA1, HMGB1, HMGCR, HNRNPA1, HNRNPL, HOXA11, HOXA2, HOXA5, HOXA6, HOXC11, HOXD1, HP, HPS4, HSD17B4, HSF1, HSF2, HSP90AA1, HSPA1A, HSPA2, HSPA8, HSPA9, HSPB1, HSPD1, HSPH1, HTD2, HTR1B, HTR2A, HTR2C, HTR5A, HTRA1, HTRA2, HUS1, HYAL2, ICA1L, ICAM1, ID1, IDE, IFIH1, IFNA17, IFNA8, IFNB1, IFNE, IFNG, IFNL1, IFT172, IFT52, IFT81, IGF1, IGFBP1, IGSF11, IHH, IL10, IL13, IL17RA, IL18, IL1A, IL1B, IL1R1, IL1RAP, IL1RAPL1, IL2, IL21, IL23A, IL24, IL2RA, IL36G, IL37, IL4, IL4R, IL6, ILDR1, ILK, INA, INCENP, INHA, INHBA, INPP5D, INPP5J, INPP5K, INS, INSIG1, INSR, INSYN1, INTS11, IQGAP3, IRAK1, IRAK3, IRF3, IRF4, IRGM, IRS1, IRS2, ISG20, ISL1, ITGA3, ITGB1, ITGB1BP1, ITGB6, ITPKA, ITPR1, ITPR2, ITPR3, IVD, IVNS1ABP, IWS1, JAK2, JAK3, JMJD6, JUN, KALRN, KARS1, KAT2A, KAT5, KAT8, KATNA1, KATNB1, KCND3, KCNE1, KCNH2, KCNN2, KCNV2, KCTD13, KDELR1, KDM1A, KDM1B, KDM2B, KDM6A, KDR, KDSR, KIF19, KIF1B, KIF26B, KIF5A, KIF5B, KIFAP3, KIT, KITLG, KLHL10, KLK7, KLKB1, KLRK1, KMT2A, KMT2D, KMT5B, KPNB1, KRAS, KRR1, KRT10, KRT19, KRT8, KRTAP19-2, LAMB1, LAMP3, LARS2, LBX1, LCE3D, LCLAT1, LDHA, LDLR, LEAP2, LEF1, LEFTY1, LEO1, LEP, LFNG, LGALS9, LGMN, LGR4, LILRA5, LILRB1, LILRB4, LIMCH1, LIMS1, LIPC, LMAN1, LMNA, LOC102724197, LPAR3, LPCAT4, LPIN1, LPL, LRAT, LRFN5, LRIG2, LRP1, LRP2, LRP4, LRRC32, LRRC41, LRRK2, LRRTM2, LSM11, LTB4R, LYNX1, LYPD1, LZTS1, MAEL, MALT1, MAOB, MAP2K4, MAP2K5, MAP2K6, MAP3K12, MAP3K7, MAP3K8, MAP4K4, MAP9, MAPK14, MAPK15, MAPRE1, MAPT, MASTL, MBD1, MBL2, MBNL3, MBOAT2, MCM2, MCRS1, MCUB, MECOM, MED4, MEF2C, MEGF8, MEIOC, MEN1, MEST, METRNL, METTL2B, MGAT3, MICB, MID1IP1, MIEF2, MIER2, MIF, MKS1, MLF1, MLIP, MLXIPL, MME, MMP15, MMP2, MMP21, MMP8, MMP9, MMS19, MNAT1, MNS1, MOGAT1, MPV17L, MRPL10, MRPL14, MRPL3, MRPL48, MRPL51, MSH2, MSH3, MSTN, MT-ND4, MTDH, MTFMT, MTHFD1, MTHFR, MTMR3, MTOR, MTPN, MTRR, MUC1, MUC13, MUC2, MUCL1, MYC, MYH10, MYH11, MYH4, MYL2, MYMK, MYO18A, MYO18B, MYO3A, MYO6, MYOC, MYOCD, MYRIP, MZT1, NAB2, NACC1, NANOS2, NANP, NAPSA, NATD1, NBN, NBR1, NCK1, NCK2, NDEL1, NDFIP1, NDNF, NDRG4, NDST3, NDUFA10, NDUFA12, NDUFA2, NDUFAF2, NDUFB9, NEDD4, NEDD4L, NEK2, NEK6, NELFE, NEO1, NEUROG1, NF2, NFE2L1, NFE2L2, NFKB1, NFKBIA, NFKBID, NFYB, NHERF1, NIBAN2, NKD1, NKX2-3, NKX2-5, NKX2-6, NKX3-1, NKX6-1, NLGN1, NLGN2, NLGN3, NLRP2, NLRP3, NLRP7, NME1, NME5, NME6, NMNAT2, NMT2, NOP53, NOS3, NOTCH1, NOTCH3, NPC2, NPHS1, NPNT, NPY1R, NQO1, NR2E1, NR4A2, NRG3, NRP1, NRP2, NSDHL, NSG1, NTRK2, NTRK3, NTSR1, NUAK1, NUBP1, NUP153, NUP188, NUP37, NUP43, NUP50, NUP98, NXN, NXNL2, NXPH3, NXT1, OAS3, OGFOD1, OLFM4, OMD, OPRM1, OR10H4, OR10X1, OR2A4, OR56A1, ORC2, ORM1, ORM2, OSBPL10, OTOG, OTULIN, OVOL1, OXA1L, OXER1, OXT, OXTR, P2RX2, P2RX4, P2RX7, P2RY4, P2RY6, PADI2, PAF1, PAFAH1B1, PAK3, PAK4, PAM, PANX3, PARK7, PARP1, PARP9, PASK, PATZ1, PAWR, PAX8, PAXIP1, PCDH8, PCDHB5, PCID2, PCK1, PCK2, PCLO, PCNT, PCSK5, PDCD5, PDE2A, PDE4B, PDE4D, PDE6A, PDE6C, PDGFA, PDGFB, PDGFRA, PDGFRB, PDIA4, PDK2, PDPN, PDZD11, PDZK1, PENK, PEX16, PEX5, PFKFB4, PFN2, PFN4, PGLYRP2, PGLYRP3, PHEX, PHF1, PHIP, PHKG1, PIBF1, PIGF, PIGM, PIK3C2A, PIK3CA, PIK3R2, PINK1, PIP4K2B, PIPOX, PIWIL1, PKD1, PKD2, PLA2G10, PLA2G12A, PLA2G1B, PLA2G2A, PLAA, PLAU, PLCB1, PLCD3, PLCH1, PLCL2, PLEKHM1, PLK2, PLXNA2, PM20D1, PNLDC1, PNPLA4, PNPLA8, POLH, POLR2G, POLR2J, POLR3F, POLR3G, POMZP3, PON1, POPDC1, POR, POSTN, POU4F2, POU6F2, PP2D1, PPA2, PPARD, PPARG, PPARGC1A, PPFIA2, PPHLN1, PPM1A, PPP1R10, PPP1R13B, PPP1R1A, PPP1R3G, PPP2CA, PPP2CB, PPP2R5A, PPP3CA, PPP3CB, PPP4R4, PPT1, PRB3, PRDX1, PRDX2, PRDX3, PREX1, PRG3, PRKAA1, PRKCD, PRKCE, PRKCQ, PRKCZ, PRKN, PROX1, PROX2, PRXL2A, PSEN1, PSMA1, PSMA7, PSMA8, PSMC1, PSMC5, PSMD1, PSMD12, PSMD4, PSMD5, PSMD7, PSMD8, PSME2, PSPC1, PTAFR, PTCH1, PTEN, PTGER1, PTGFR, PTGS1, PTGS2, PTH, PTK2B, PTPN1, PTPN11, PTPN14, PTPN22, PTPN23, PTPRC, PTPRJ, PTPRK, PTPRZ1, PTTG1, PXDN, PXN, PYCARD, PYCR3, PYDC2, RAB10, RAB11FIP5, RAB12, RAB14, RAB17, RAB1B, RAB20, RAB21, RAB5A, RAB7A, RAB8B, RABEP1, RAC1, RAC2, RACK1, RAD54B, RAD9B, RAI1, RANBP2, RAP2B, RARA, RARG, RBCK1, RBFOX2, RBM38, RBPMS2, RC3H1, RCC1, RCN3, RDH14, REEP6, RELN, REST, RETN, RFX4, RGCC, RGN, RGS3, RGS4, RGS9BP, RHOA, RHOD, RICTOR, RIMS1, RIMS4, RIOK3, RIOX1, RIPK1, RIPK2, RIPOR2, RNASEL, RNF10, RNF139, RNF157, RNF31, RNF5, ROCK2, ROMO1, ROPN1B, RORC, RPA2, RPGRIP1L, RPL11, RPL12, RPL24, RPL26, RPL27, RPL31, RPL35A, RPL5, RPLP2, RPSA, RRAGB, RTL10, RTN4, RTP4, RUVBL2, RWDD1, RXRA, RYR1, RYR2, S100A10, SAFB2, SAG, SCAP, SCARB2, SCFD1, SCG2, SCLT1, SCN4A, SCN5A, SCNN1B, SDC4, SDCCAG8, SDHAF2, SDK1, SEC23B, SEH1L, SELENOK, SEMA4B, SEMA4F, SEMA6A, SEMA6B, SEMA6D, SEMG1, SERINC5, SERP1, SERPINA3, SERPINE1, SESN3, SETD2, SETX, SFN, SFPQ, SFRP1, SFRP2, SFSWAP, SGCB, SGO1, SGSH, SGSM1, SH3YL1, SHANK1, SHANK2, SHC3, SHFL, SHH, SHLD2, SHMT1, SHMT2, SIX4, SKI, SKIL, SLAMF6, SLAMF8, SLC11A1, SLC13A3, SLC13A4, SLC16A10, SLC16A11, SLC17A8, SLC1A6, SLC25A10, SLC30A1, SLC31A2, SLC34A1, SLC35D2, SLC38A3, SLC39A8, SLC6A1, SLC6A14, SLC6A8, SLC7A3, SLC7A7, SLC9A1, SLC9B2, SLC9C1, SLCO1B3, SLN, SMAD1, SMAD3, SMAD4, SMAD5, SMAD7, SMC3, SMC5, SMG5, SMO, SMPDL3B, SNAP25, SNAPIN, SNCA, SND1, SNRNP70, SNX1, SOAT1, SOCS2, SOCS3, SOCS5, SOD2, SORT1, SOSTDC1, SOX10, SOX2, SOX4, SOX6, SOX9, SPAAR, SPAG4, SPATA18, SPEM3, SPI1, SPIDR, SPINT2, SPTBN4, SPTLC2, SRCIN1, SRD5A1, SRD5A3, SRF, SRSF6, SSH1, STAP1, STAP2, STING1, STK4, STMN2, STMN3, STOX1, STUB1, STX1B, STX2, STX4, STX5, STX7, STXBP5, SUCLG1, SUDS3, SUFU, SULF1, SULT1C2, SUPT7L, SV2A, SYCP2, SYK, SYT17, SYVN1, TAC1, TACR1, TACR2, TACR3, TACSTD2, TAF13, TAF1B, TAF9, TAGAP, TAL1, TBC1D20, TBC1D23, TBCCD1, TBX1, TBX2, TBX21, TBX3, TBX6, TDRD9, TENM4, TERF2, TERF2IP, TESC, TET3, TF, TFAP2A, TFDP2, TGFA, TGFB1, TGFB2, TGFBR1, TGFBR2, TH, THBS2, THOC5, TICAM1, TIGAR, TIGIT, TIMM17A, TIPE3, TIRAP, TLR2, TLR3, TLR4, TLR5, TLR7, TLR9, TLX2, TM4SF4, TMC2, TMED10, TMEM106B, TMEM107, TMEM119, TMEM150A, TMEM87A, TMTC2, TNC, TNF, TNFRSF14, TNFSF14, TNIK, TNIP1, TNKS, TNN, TOGARAM1, TONSL, TP53BP1, TP63, TP73, TPGS1, TPM1, TPPP, TPR, TPRKB, TPX2, TRABD2A, TRAF3, TRAF6, TRAPPC6B, TRAPPC8, TRARG1, TRDN, TRIAP1, TRIM16, TRIM3, TRIM32, TRIM34, TRIM37, TRIM46, TRIM58, TRIM71, TRIOBP, TRMT11, TRPM4, TRUB2, TSC2, TSEN34, TSEN54, TSPO, TTC39B, TTC7A, TWIST2, TXNIP, TYRO3, TYSND1, U2AF2, UBE2D1, UBE2D3, UBE2J1, UBE2L3, UBQLN1, UBTF, UBXN8, UCK1, UCN, UCP2, UGP2, UNC13B, USE1, USO1, USP18, USP19, USP28, UTP25, UTS2R, VAMP7, VANGL2, VAPA, VASH1, VAV1, VDR, VEGFA, VIL1, VLDLR, VMA22, VPS13D, VPS26B, VPS35, VPS4A, VPS4B, VSNL1, WAPL, WASL, WDR36, WNT10B, WNT2B, WNT3, WNT3A, WNT5A, WT1, WWP2, WWTR1, XBP1, XCL2, XKR8, XPO5, XRN1, XXYLT1, YKT6, YTHDC2, YWHAG, YY1, ZBTB1, ZBTB16, ZBTB18, ZC3H12A, ZDHHC7, ZFAT, ZFYVE27, ZIC1, ZNF219, ZNF354B, ZNF358, ZP3, ZWINT
Column: bt-30-1-98-supple2.xlsx-GO_BP-Unnamed_59

Genes (1570): A2M, ABAT, ABCA1, ABCA7, ABCB1, ABCC8, ABCD1, ABCG1, ABL1, ABLIM2, ABR, ACADL, ACAP3, ACAT1, ACAT2, ACD, ACIN1, ACKR2, ACMSD, ACOT11, ACOX1, ACSM1, ACTG1, ACTN2, ACVR1, ACVR2A, ADAMTS1, ADAR, ADAT2, ADCY4, ADCY6, ADCYAP1R1, ADD2, ADGRA2, ADGRG1, ADGRL3, ADIPOQ, ADIPOR1, ADM, ADORA1, ADORA2A, ADORA3, ADRA1A, ADRA2A, ADRB2, AEBP2, AGAP2, AGAP4, AGFG1, AGO4, AGTR2, AHR, AHSA1, AIFM1, AJAP1, AKAP13, AKAP8L, AKR1B1, AKR1C2, AKR7A2, AKT1, ALDH1B1, ALDH3A1, ALG13, ALKBH7, ALOX12, ALOX15B, AMBP, AMD1, AMPD1, AMTN, ANAPC1, ANAPC10, ANGPT1, ANGPTL4, ANK2, ANK3, ANKRD13B, ANKRD53, ANLN, ANO1, ANO6, ANO9, ANXA3, ANXA6, AP3D1, AP3S1, APBA2, APC, APH1A, APOA2, APOA4, APOB, APOC1, APOD, APOE, APP, AR, ARF1, ARF6, ARG1, ARHGAP35, ARHGAP42, ARID4B, ARL1, ARL2, ARRB1, ARRB2, ARVCF, ASCL1, ASH1L, ASIC2, ASS1, ATG5, ATG7, ATM, ATOH8, ATP1A2, ATP1A3, ATP1B3, ATP2B4, ATP2C2, ATP5PF, ATP6V0B, ATP6V0D1, ATP6V1B2, ATP6V1G3, ATP8A2, ATR, AVPR1A, AWAT1, AZU1, B3GAT3, B3GNT4, B4GALNT2, B4GALT1, B4GALT5, BACE1, BAIAP2, BAK1, BATF, BAX, BBS4, BBS7, BCCIP, BCL10, BCL2, BCL2L1, BCL6, BCLAF1, BCO1, BCS1L, BDNF, BECN2, BIN3, BLOC1S1, BLOC1S2, BMF, BMP4, BMP6, BMPR1A, BMPR1B, BOD1, BOK, BPIFA1, BRCA1, BTBD17, BTK, C12orf57, C1QTNF1, C1QTNF12, C1QTNF2, C1QTNF3, C21orf91, C4A, C5AR1, CACNG5, CAD, CALM2, CALM3, CALR, CAMK1D, CAMKK2, CAP1, CAPN10, CARMIL2, CASP8, CAST, CAT, CATSPER2, CATSPERZ, CAV1, CAV3, CBLC, CBR4, CCAR2, CCDC13, CCDC88A, CCDC93, CCL11, CCL16, CCL19, CCL2, CCL21, CCL5, CCM2L, CCN1, CCN2, CCNB1, CCNB1IP1, CCNE1, CCNO, CCR2, CCR5, CCR6, CCR8, CCT2, CCT5, CCT6A, CD109, CD19, CD244, CD28, CD300LF, CD34, CD44, CD47, CD55, CD74, CD80, CD86, CDC42, CDH19, CDH26, CDHR3, CDK5RAP2, CDKN2D, CDX2, CEBPA, CEBPG, CELF3, CELF4, CENPF, CENPT, CEP152, CFLAR, CGAS, CH25H, CHCHD10, CHD7, CHIT1, CHMP1A, CHMP2B, CHN1, CHODL, CHP2, CHRM3, CHRNA7, CHRNB2, CHRNB3, CHRNE, CHST9, CHUK, CILK1, CISH, CIT, CKAP4, CLASP1, CLASP2, CLCA1, CLCN5, CLEC16A, CLEC2A, CLEC4G, CLIC4, CLN3, CLN6, CLPX, CMA1, CMPK2, CNMD, CNNM4, CNOT7, CNP, CNR1, COL15A1, COL16A1, COL19A1, COL1A1, COL3A1, COL6A1, COL6A2, COPS8, CORO1A, COX7A2, COX7C, CPB2, CPT1A, CPT2, CRACR2B, CRADD, CREB1, CREB3, CRHBP, CRTC3, CRY1, CRYAB, CS, CSF2, CSGALNACT1, CSK, CSNK1D, CSRP1, CST1, CSTA, CTDP1, CTNNA2, CTNNB1, CTNNBIP1, CTNS, CTSH, CTSL, CUBN, CUL1, CX3CR1, CXADR, CXCL13, CXCL14, CXCL17, CXCL9, CYB5R1, CYBA, CYP11A1, CYP11B2, CYP1A1, CYP26A1, CYP2S1, CYP46A1, CYRIB, DAB2IP, DAG1, DAND5, DAPK2, DAXX, DBF4, DBH, DCAF1, DCD, DCK, DCN, DCP1A, DCP1B, DCTN1, DCUN1D1, DDHD2, DDIT4, DDX11, DDX25, DDX39B, DDX3X, DEFA1, DEFB103B, DEPP1, DES, DGAT2, DHFR, DHPS, DHRS2, DHRS4, DHTKD1, DHX36, DHX9, DKK1, DKK3, DKK4, DLC1, DLG1, DLG5, DLGAP5, DLL1, DLL4, DLX1, DMAC2L, DMRT1, DNAAF19, DNAH10, DNAJB14, DNM3, DNMT1, DOCK11, DOCK4, DOCK8, DPEP1, DRAXIN, DRC1, DRD1, DRD2, DRD3, DTNBP1, DTYMK, DUOXA1, DUS3L, DUSP3, DUSP4, DUSP5, DUSP8, DUSP9, DUT, DYNC1H1, DYRK1A, E2F8, ECE1, ECHDC1, EDAR, EDN1, EDN2, EDN3, EDNRB, EFNA5, EGF, EGFR, EGLN1, EGR2, EIF2A, EIF2AK4, EIF4E, EIF4EBP2, EIF4G1, EIF5A2, ELFN1, ELFN2, ELOVL1, ELOVL4, ELP3, EMC10, EMILIN1, ENDOV, ENG, ENHO, ENO3, EOMES, EP300, EPB41L2, EPB41L3, EPB41L5, EPHA1, EPHA2, EPHA7, EPHA8, EPHB2, EPO, EPOR, EPPIN, EPS15, EPS8, ERBB2, ERBB4, ERCC3, ERCC4, ERLIN1, ERN1, ERRFI1, ETF1, ETFBKMT, EXOC1, EXOSC2, EXOSC3, EXPH5, EZH1, EZH2, EZR, F11, F12, F2, F7, FABP5, FADD, FAM107A, FAM20C, FAM3A, FANCM, FASLG, FBXL14, FBXO4, FBXO45, FBXO7, FBXW10, FBXW7, FBXW8, FCER1G, FCGR3A, FDFT1, FECH, FER, FFAR2, FGA, FGD4, FGF10, FGF2, FGF20, FGF5, FGF7, FGF8, FGF9, FGFR1, FGFR2, FHL1, FHL2, FLNA, FLOT2, FLRT3, FLT3LG, FMR1, FN1, FNDC5, FOLR1, FOS, FOXA1, FOXA2, FOXF1, FOXI1, FOXJ1, FOXK1, FOXM1, FOXN3, FOXO1, FOXO3, FOXP1, FOXP3, FST, FUCA1, FUT8, FUZ, FZD4, FZD5, FZD9, GABRB2, GABRG2, GABRP, GAL, GAP43, GAPDH, GAPDHS, GAS2, GATA2, GATA3, GATA4, GATA6, GBA1, GBA3, GBX1, GCGR, GCH1, GCK, GCLC, GCLM, GDF9, GFI1, GFRA4, GGA3, GH2, GHRHR, GHRL, GHSR, GIGYF2, GINS2, GIP, GJA5, GJB2, GLB1, GLG1, GLI1, GLI2, GLMN, GLP1R, GLRB, GLS2, GLTPD2, GM2A, GML, GNA13, GNA15, GNAI2, GNAI3, GNAS, GNAT3, GNB1, GNB3, GNB5, GOLGA2, GOLGA4, GOLGA7B, GOLPH3L, GORASP1, GOSR2, GPC4, GPD1, GPD1L, GPD2, GPHA2, GPLD1, GPM6A, GPNMB, GPR18, GPR183, GPR52, GPR68, GPR75, GPRASP3, GPX1, GRAMD1C, GRB2, GRHL2, GRIK5, GRIN1, GRIN3A, GRIP1, GRK2, GSDME, GSK3B, GSN, GSS, GSTM4, GSTP1, GSTT1, GSX2, GTF2A2, GTF2B, GTF2H2, GTF2IRD1, GTSE1, H1-2, H1-3, H1-5, H1-6, H1-7, H2BC11, H2BC12L, H2BC18, H3C2, HADH, HAMP, HAS2, HAX1, HCRT, HDAC10, HDAC2, HDAC8, HECW1, HEG1, HFE, HHEX, HK2, HLA-B, HLA-DQA1, HLA-DRB3, HLA-DRB4, HMGA2, HMGB1, HMGB2, HMGCR, HMGN1, HMOX1, HNRNPA1, HNRNPA2B1, HNRNPF, HOOK2, HOXA3, HOXA7, HOXB1, HOXC10, HOXC13, HOXD3, HP, HPSE, HRAS, HRC, HRG, HRH3, HS1BP3, HS6ST1, HSBP1, HSD3B7, HSF1, HSF4, HSP90AA1, HSPA1B, HSPA5, HSPB8, HSPBP1, HTR1A, HTR2A, HTR2C, HTRA1, HTRA2, HTT, HUS1B, IAPP, ICA1L, ICAM1, ID1, ID2, IDH1, IFIT1, IFNA1, IFNA10, IFNA21, IFNG, IFT22, IFT52, IGF2BP1, IHH, IKZF3, IL10, IL15, IL17F, IL18, IL1B, IL1R2, IL1RAPL2, IL2, IL21R, IL23A, IL23R, IL2RA, IL33, IL36A, IL4, IL4R, IL7, INAVA, ING2, INHBA, INHBB, INPP5D, INPP5K, INS, INSM1, INSR, IPO8, IRAK2, IRF4, IRGM, IRX2, ISG15, ISL1, ISL2, ITGA4, ITGB1, ITGB3, ITGB7, ITGB8, ITIH6, ITPKB, ITPR2, IZUMO1R, JAG1, JAK1, JAK2, JAK3, JCAD, JUP, KATNA1, KCNA5, KCNC2, KCNE1, KCNG3, KCNH2, KCNIP2, KCNJ10, KCNJ2, KCNQ1, KCTD13, KDM1A, KDM1B, KDM6B, KDM8, KEAP1, KIF13A, KIF15, KIF17, KIF18A, KIF2C, KIF5B, KIF5C, KIFC1, KISS1, KIT, KLF1, KLF4, KLK5, KLK8, KLRK1, KMT2A, KNG1, KRAS, KRT19, KRT31, KRTAP19-3, L1CAM, LBX1, LCAT, LCK, LCN12, LCTL, LDB1, LDHD, LDLR, LDOC1, LEF1, LEP, LGR4, LHX1, LHX9, LIF, LIG4, LILRA2, LILRB4, LIMK1, LIMS2, LIPC, LIPE, LNPK, LPAR1, LRGUK, LRIG2, LRP1, LRP2, LRP4, LRRC32, LRRK2, LTA, LTF, LYN, LZTS1, MAD2L2, MAGED2, MAGOH, MAP1A, MAP1B, MAPK1, MAPK14, MAPK15, MAPK3, MAPRE2, MARK2, MASP2, MAVS, MAZ, MCCC2, MCM2, MDH1B, MDK, MDM2, MECP2, MED1, MEF2C, MELTF, MET, METTL4, MEX3C, MFN1, MGAT4A, MGAT4D, MICB, MICOS13, MID1IP1, MID2, MIDN, MIEF2, MITF, MKKS, MMAA, MME, MMP19, MMP24, MMP3, MMP8, MMP9, MOAP1, MOCS3, MORC3, MRPL10, MRPL30, MRPL52, MRPS23, MRPS26, MRPS28, MSH4, MSRB2, MSX1, MTFR2, MTM1, MTMR12, MTMR2, MTOR, MTPN, MUC15, MUC17, MUC4, MUTYH, MYB, MYBL2, MYC, MYF5, MYH10, MYH6, MYL3, MYL9, MYLK, MYO16, MYO3B, MYO7A, MYOC, MYOZ2, MZB1, NAA10, NANOS1, NAPEPLD, NBN, NCK1, NCKAP1, NCKAP1L, NCKAP5L, NCSTN, NDFIP2, NDUFA13, NDUFA3, NDUFA9, NDUFAB1, NDUFB10, NEDD8, NEIL1, NELFB, NETO2, NEUROG1, NF1, NF2, NFASC, NFKBIE, NFYC, NINJ1, NISCH, NKD2, NLE1, NLRC3, NME5, NODAL, NOG, NOP53, NOS1, NOTCH1, NOTCH4, NPAS4, NPNT, NPY2R, NQO1, NR1H4, NR2E1, NR2F6, NR3C1, NR5A2, NRBP1, NRP1, NRROS, NSMCE4A, NTRK3, NUCKS1, NUDT16, NUMA1, NUMBL, NUP85, NUS1, NXF3, NXPH2, NXT1, OBSCN, ODAD3, OGDH, OGN, OGT, OPA1, OPN3, OPN4, OPRD1, OR10Z1, OR2AP1, OR2M5, ORC4, ORM2, OSR1, OSR2, OTUD4, OVOL2, OXT, OXTR, P2RX7, P2RY1, P2RY12, P2RY6, PADI2, PAF1, PAFAH1B1, PAFAH1B2, PAH, PAK1, PANX1, PARK7, PARP1, PARP14, PARP6, PARVA, PAWR, PAX8, PAXIP1, PC, PCBP2, PCGF1, PCID2, PCK2, PCNA, PCSK5, PDCD10, PDE4A, PDE4D, PDGFB, PDGFD, PDGFRA, PDGFRB, PDHX, PDIA2, PDK1, PDK3, PDS5A, PDS5B, PDX1, PELP1, PENK, PFDN6, PFKL, PFN1, PFN4, PGAP2, PGAP3, PGF, PGLYRP3, PGR, PHACTR3, PHAX, PHB2, PHETA2, PHF2, PHKG2, PHLDA2, PHLPP1, PHLPP2, PHOX2B, PIBF1, PID1, PIGH, PIGV, PIH1D1, PIK3AP1, PIK3CB, PIK3CG, PIK3R1, PIKFYVE, PINK1, PIP5K1C, PITPNA, PKD1L3, PKD2, PKDCC, PKIA, PKN2, PLA2G4A, PLA2G4C, PLA2G6, PLAAT3, PLAC8, PLBD2, PLCG1, PLD6, PLEK, PLEKHH2, PLK2, PLLP, PLXNA1, PMEL, PML, PMPCA, PNMA5, POLR1C, POLR2H, POLR2K, POLR3C, POLR3D, POLR3G, PON2, POSTN, PPARG, PPARGC1A, PPAT, PPFIA1, PPM1A, PPM1E, PPM1L, PPP1R12A, PPP1R15A, PPP1R2, PPP1R3G, PPP1R9A, PPP2R1A, PPP2R3B, PPP3CB, PPP3CC, PPT1, PPT2, PRDM7, PRKAA1, PRKAG2, PRKCB, PRKCD, PRKCE, PRKG1, PRKN, PRL, PRMT5, PRNP, PROCA1, PROM1, PROX1, PRRX1, PRUNE1, PSEN1, PSMA1, PSMA2, PSMB1, PSMC2, PSMC6, PSMD13, PSMD2, PSMD5, PSMD7, PSMD8, PSMD9, PSME4, PSMF1, PTAFR, PTBP2, PTCH1, PTCHD1, PTEN, PTGER3, PTGER4, PTGES3, PTGS2, PTH, PTK6, PTPN1, PTPN22, PTPN23, PTPRA, PTPRJ, PTX3, PWP1, PYGO2, QPRT, RAB11B, RAB11FIP2, RAB11FIP4, RAB11FIP5, RAB1A, RAB21, RAB23, RAB34, RAB3GAP1, RAC3, RACGAP1, RACK1, RAG1, RAI1, RALB, RAMP2, RANBP2, RAP1GAP2, RAPGEF2, RARG, RARRES2, RASSF1, RBMX, RBMY1B, RC3H1, RDH8, RELA, REM1, RFLNA, RFLNB, RFTN1, RFWD3, RGCC, RGPD1, RGS14, RGS2, RGS4, RHEB, RHOA, RHOBTB2, RIF1, RIPK3, RIPOR2, RNASEH2B, RNF24, RNF26, RNF5, ROCK1, ROPN1L, ROR2, RORA, RPL10A, RPL11, RPL13, RPL26, RPL30, RPL32, RPL35, RPL38, RPS2, RPS27A, RPS6KB1, RPS7, RPTN, RRP36, RTP1, RUVBL2, RXRA, RYBP, RYR2, S100A16, S100A8, S1PR1, SAMHD1, SAMTOR, SARDH, SARM1, SATB2, SCGB3A2, SCN10A, SCN3B, SCN4B, SCN5A, SCNN1G, SCP2, SCP2D1, SDC1, SDC4, SDCCAG8, SEC13, SEC23A, SEC61B, SELE, SELENOK, SEMA3C, SEMA3G, SEMA4D, SEMA4F, SEMA7A, SENP1, SERINC2, SERINC5, SERPINF1, SERPINF2, SESN1, SETX, SF3B2, SFRP1, SFSWAP, SFTPD, SGMS1, SGPP2, SH3D19, SHANK1, SHANK3, SHH, SHLD2, SHOX2, SIGIRR, SIGMAR1, SIK1, SIN3A, SIRT1, SIRT2, SIRT3, SIRT4, SKOR2, SLAMF6, SLBP, SLC15A4, SLC1A3, SLC1A7, SLC24A2, SLC25A23, SLC25A30, SLC25A36, SLC25A6, SLC26A3, SLC26A5, SLC26A6, SLC26A9, SLC27A5, SLC2A4, SLC30A1, SLC30A8, SLC35H1, SLC36A3, SLC38A3, SLC43A1, SLC4A7, SLC5A11, SLC5A3, SLC6A3, SLC7A1, SLC8A1, SLC9A1, SLCO1B1, SLF1, SLN, SMAD1, SMAD2, SMAD3, SMAD4, SMAD7, SMARCAL1, SMC1A, SMCHD1, SMCR8, SMG1, SMG5, SMO, SMURF1, SNAP25, SNCA, SNF8, SNTA1, SNW1, SNX12, SNX2, SNX6, SNX9, SOD3, SORBS1, SOX10, SOX11, SOX2, SOX3, SOX30, SOX4, SOX9, SPAG11A, SPAG11B, SPG7, SPHK1, SPICE1, SPIDR, SPINK5, SPN, SPO11, SPP2, SPTBN5, SPX, SRC, SRD5A1, SRF, SRI, SRSF1, SRSF10, SRSF4, SRSF8, SSNA1, SSRP1, STAMBP, STAP1, STARD4, STAT3, STC1, STH, STMN1, STRADB, STT3B, STX12, STX16, STX3, STX4, STXBP1, STXBP5, SUCLA2, SUFU, SULF1, SULT1A3, SULT2B1, SUMO1, SUPT16H, SYBU, SYK, SYNGR3, SYNPO2L, SYT13, SYT17, SYT2, SYT3, SYT6, SYT7, TAB1, TAB2, TACC2, TACR1, TACR2, TADA3, TAF1A, TAF6L, TAL1, TARS3, TAT, TBC1D10C, TBC1D25, TBC1D8B, TBK1, TBP, TBX2, TBX3, TBX5, TCAP, TCEA1, TCEAL7, TCIRG1, TENT4B, TERF2IP, TERT, TF, TFIP11, TGFB1, TGFBR1, TGFBR2, TGFBR3, TGM5, THADA, THBS1, THRAP3, TIMM50, TIRAP, TLR2, TLR3, TLR4, TLR5, TLR8, TMED2, TMEM67, TMEM86B, TMSB15A, TNFAIP3, TNFRSF11B, TNFRSF1A, TNFRSF21, TNFSF13, TNFSF13B, TNFSF4, TNIP2, TNR, TNRC6A, TOGARAM1, TOMM20L, TP53, TP53BP1, TPBG, TPCN2, TPPP, TRA2B, TRAF3IP2, TRAM1L1, TRAM2, TRAPPC9, TRDMT1, TREML1, TREX1, TRH, TRIM15, TRIM22, TRIM32, TRIM6, TRIM67, TRIM71, TRIOBP, TRIP12, TRIP13, TRIP6, TRMT2A, TRNT1, TRPV4, TRPV6, TSC1, TSC2, TSPO, TTBK2, TTC39B, TTN, TUBA3E, TUBB, TUBB2B, TULP3, TWF2, TYSND1, UBASH3B, UBE2D2, UBE2G2, UBE2I, UBE2N, UBE3A, UBL5, UBXN2B, UFD1, UGT2B11, UHMK1, ULK1, UNG, URI1, USF1, USP19, USP43, VAMP4, VAV1, VAX2, VCP, VDAC2, VEGFA, VEGFB, VIL1, VIM, VPS13D, VPS26C, VPS37A, VPS4A, VPS53, VTI1A, VTN, WASHC2C, WDFY2, WDR19, WEE2, WFIKKN1, WHAMM, WNK1, WNT10B, WNT11, WNT3A, WNT4, WNT5A, WNT7A, WNT9B, XRCC5, XRN1, YWHAH, ZC3H12A, ZDHHC5, ZFAND2B, ZFP36, ZFYVE1, ZNF268, ZNF580, ZP3, ZPR1
Column: bt-30-1-98-supple2.xlsx-GO_BP-Unnamed_60

Paper: PMC8724844 (part 33 of 138)
